Paper: PMC11395147
Gene lists read by software from the paper's tables and supplementary files (Rummagene). Names were converted to human gene symbols, whatever the organism studied; row order is not kept.

Column: ijms-25-09279.nxml-Table_1-Enzyme
Genes (6): CYP7A1, CYP8B1, CH25H, CYP7B1, HSD3B7, AKR1D1
